Source: Rummagene, which extracts columns of genes from supplementary tables. Genes are given as human symbols even where the study used another organism, and not in the table's order.

Genes (19): ACTB APCDD1 ATP6V0D2 CA2 CDH17 GAPDH GATA6 LAPTM4B LY96 MMP16 NBN NDC80 PTDSS1 RNF151 RPL32 SOX17 TBP TGIF1 YWHAZ
Column: genes-17-00062.nxml-Table_1-Gene_1

Genes (14): APCDD1 ATP6V0D2 CA2 CDH17 GATA6 LAPTM4B LY96 MMP16 NBN NDC80 PTDSS1 RNF151 SOX17 TGIF1
Column: genes-17-00062.nxml-Table_4-Gene_1; genes-17-00062.nxml-Table_6-Gene_1

Genes (7): APCDD1 CDH17 LY96 NDC80 PTDSS1 RNF151 SOX17
Column: genes-17-00062.nxml-Table_7-Gene_1

Paper: PMC12841298
